Paper: PMC9688800
Source: Rummagene, which extracts columns of genes from supplementary tables. Genes are given as human symbols even where the study used another organism, and not in the table's order.

Column: brainsci-12-01429.nxml--Genes_from_the_Top_50_List
Caption: = 0.026108731 and quinone metabolic process (GO:1901661; p-value = 0.000272123; adjusted p-value = 0.038913602) (**Table 5**)  KEGG pathway enrichment from the top 50 genes associated with the exome wide association study analysisTNFRSF10B; SERPINB5; ATRADH4; CPT2ADH4; AKR1C1ESPL1; ATRFKRPEXO1ADH4AQP4ATRAKR1C1CCL4L2
Genes (7): ADH4, AKR1C1, AQP4, ATR, CCL4L2, EXO1, FKRP
